Paper: PMC12269310
Source: Rummagene, which extracts columns of genes from supplementary tables. Genes are given as human symbols even where the study used another organism, and not in the table's order.

Column: v1.xml-TABLE_1-Symbol
Genes (33): ISG15, ACP3, CACNA2D1, LYSET, MME, IGLL5, RNF19A, CLDN10, APOC1, KLK2, S100P, ARHGAP28, SLC12A2, STEAP1, CMTM8, NKX3-1, ELAPOR1, BCAS1, PON3, SPP2, PHYH, KYNU, CXXC4, TMEM213, ANK3, AZGP1, STEAP4, IFITM1, DNASE1L3, SLC38A11, PIP, ATP6V0A4, GPX3
